Paper: PMC4561382
Source: Rummagene, which extracts columns of genes from supplementary tables. Genes are given as human symbols even where the study used another organism, and not in the table's order.

Column: elife06234s002.xlsx-Sheet1-Unnamed_2
Caption: nucleotides [A, C, G, or U], and it revealed ∼1600 PG4 in human ORFs (**Figure 5—source data 1**)  G4 sequences in coding regions of mRNAs.DOI: http://dx.doi.org/10.7554/eLife.06234.012
Genes (1276): CCDC88C HOGA1 PLPPR3 PKDCC PSD2 SLC4A3 ATG2A ARRDC4 CEP164 RERE MBD2 GRK1 RHOU APC2 FFAR4 PPP1R3F FDXR EME2 RIN1 VPS37D SIK3 TCEAL6 RCC1L SLC2A6 GRM6 CTSF ACTN3 NADK LRFN2 LACTB AK3 SCARA5 CT47A5 ERF ITGAL PDZD4 NUP188 SNTB1 TCF15 SV2A NES HERC2 BMP2K CNNM3 PBX2 VPS35L TSEN54 EIF2AK4 PROS1 GRIN2D KRT79 CELSR3 CCZ1B CIMIP2B HSPA1B FOXD4L3 LRRN4 NELFE KMT2D THSD1 NXPH4 LIAT1 FBXO45 ASPG KHDRBS1 ST6GAL2 TULP4 SETDB1 SH3BP2 PRSS23 ZNRF2 ASPHD1 SIGLEC11 FKBP2 INO80B IL4R NEIL1 TERT STAG3 FCN1 RIPK4 CDHR5 USP31 OTUD7A PLIN5 CLEC11A NISCH CEBPD C14orf180 TCL1B WNT10B GALNT5 LTK MTCL1 CT47A8 POU2F2 PDCD11 NOTCH3 CT47A9 RIPOR3 LRRC14B AJUBA EGR4 GAS2L2 ZBTB7C ZBED4 CBLN3 KPLCE CT47A1 CCDC8 CIC TSC22D4 GPANK1 ZNF687 GPX1 SETD1A ARSL PHOX2B STK11IP FOXD4L4 DISP2 ZFTA CEBPE ENGASE TBR1 ATG4D RGL4 NFKBIE TMPRSS5 CBX4 GLI2 GPRIN1 LSM14B OBSCN RAVER1 ANK3 CARS2 NARS2 MAP3K12 NIPA1 SOX1 RTN1 NSMCE4A AEBP2 LMAN1L SLC49A4 C1orf122 NAPRT TREML1 SNIP1 MCTP1 MESP1 PITX3 ELAPOR2 AKAP8L CLDN5 C20orf141 LSM11 INTS5 RIMBP3 HCN2 TLX2 ODAD3 IQCN COIL TOR1B MMP15 RBM15 CACTIN MTCL2 MAN2C1 HARBI1 DBNL RADX CDH22 ATP9B CREB3L2 ZNF282 MLF2 CAMSAP3 NHLH1 APLNR EXOC3L4 ST14 ONECUT3 BSDC1 SEZ6 ARIH1 APOL3 PRRC2A GOLIM4 CT47A2 SLC22A12 CABLES1 PCSK1 SCRT2 LZTS2 CD93 SEMA4C E4F1 MEPCE ZNF574 EEF1D CDC42BPG AEN ADRA2C C19orf67 KRT12 ZBTB7A EPHA5 BCOR SH2B1 TMEM131 TIE1 SLC1A5 ZNF862 RAPSN COL5A3 USP19 MARK4 COL9A2 CNTNAP2 RIPK3 RAB11FIP1 PHYHIP ATP8B3 WHRN COL11A2 MPIG6B NKX3-2 INSR CXXC1 LOXL4 WDR33 HELZ2 LCT ZBTB47 ADAMTSL2 ADAD2 FRRS1L TMEM41B SRL CYP2U1 TRIM58 SUSD1 SSH3 FIGNL2 NEURL4 EMC10 RUFY4 TTC31 SYNJ2 SLC16A11 FAM120A SURF1 COL6A3 CCDC93 TRAPPC14 SKOR2 BAIAP3 SLC1A4 IGF1R PTCRA ZNF775 PCSK7 MTMR8 DACT1 TPPP2 PTPRH RAX2 MAP4K1 MTCH1 THBD PPP1R9B STPG3 PNKP C1QTNF5 GDAP1L1 RUFY1 SPATA31E1 MED25 RPS6KL1 ATRAID LTBP4 NINL COL17A1 INCENP DGKE COL4A2 C1QTNF2 FLNA TMEM238 PPP1R14A MTMR11 AGFG2 KCTD2 KRT9 THBS3 COL20A1 LINGO4 KLHDC7A CAPN12 COL16A1 ANKRD26 CCM2L COL4A6 NRK TPPP LKAAEAR1 SYNM BTBD6 BMAL1 TMC6 ZBTB12 ADRA2A FAM241A DGKZ SPIRE2 NPM3 COL25A1 TNIP2 ADGRB1 HSPG2 TAMALIN ACIN1 COL21A1 SAMD11 RYR1 MRPL41 NCOR1 CACNG6 SACK1C DOK1 ADRA1D AQP12A LAMC1 TOMM70 CHTF18 S1PR3 EDEM1 SPIRE1 APBA1 UBE2Q1 UBTD2 COL28A1 MBD6 RGL2 URM1 AKR7A2 MYOF ZBTB22 KCP INPP4B CACNA1I ZNF407 HTRA3 LRCH4 PIK3R2 VSIG10L NUCB1 CAPN10 TEAD3 VCPKMT CT47A7 TRIL ARFGEF3 ACLY KIF1C PGRMC2 EHBP1L1 WEE1 ADAMTSL4 LTBP3 ACSS3 FXYD3 HES4 OGFR CARM1 ZBTB32 EP400 SIX6 DES PRKACG HIC2 ZBTB7B SYNPO2L CLN3 PDHX PPAN ZDHHC13 CHERP NKX2-2 ZNF764 FOXL1 ANO8 ARMCX3 ZNF74 CAPN15 KDM2B SHISA7 BAHCC1 COLEC12 BSPRY GREM1 ZCCHC2 ST7L SBNO2 ZC3H12D SFPQ ARFGAP1 B9D1 DLGAP3 SLC39A5 KCNH2 PEX6 FADS2 PCDHA8 RINL NHLRC4 ACSF2 ABCC11 PRRT4 KLHL34 RGMA PDK2 TONSL DOP1B UNC119 IFNLR1 ITGA3 PLA2G3 SLF2 DSCAML1 DIPK1C NOP9 TCIRG1 NAT14 VIL1 KAT2B CACNA1G BMP6 MDC1 OSBP ZNF488 PINLYP SOX17 RNF31 ZG16B SLC4A2 PKD1L2 RGS14 KCTD5 CEP68 RPS9 FRS3 SLC2A9 ZIC2 CFAP74 NBEA RFX6 GBX1 SRF PSME1 PKD1 CT47A4 MZT2A TEDC1 INSRR LAMA5 SACK1H GLIS2 ZNF784 CT47A12 MEGF8 ZNF513 C1QTNF6 PBXIP1 SCARA3 IFT27 PHF13 PCSK6 GHDC D2HGDH FOXE1 ADRA2B GLRX5 PAG1 COG5 TSLIG3B IGFN1 MAP1A ATXN1 JPH4 RELB SCRT1 SOWAHC ZNF497 RASIP1 HSPA1A CYP11A1 COL4A1 ONECUT2 FN3KRP COL27A1 LRFN4 UBE2Z FOXD4L6 MON1A ZNF326 METTL26 COL26A1 SLC38A5 NUTM2F PRX IGFBP6 AVEN WDR81 TRPM4 DENND11 UBR5 EVC2 COL8A1 RPGR NAT16 H4C1 HYI UBTFL1 ARID3A COL23A1 SCAF1 MYOCD DNMT1 CGB7 BORCS6 TPP1 TUBB4B PHF12 MOV10 ZNF276 EPHB6 PODXL2 ANGPTL6 TSKS CARD10 TMEM177 SLC9A3 WNT8B CHUK BCLAF1 TAL1 DENND2B LIMK2 NALF1 PATZ1 COL4A4 TFEB CTAG1A C1QTNF9 HSD17B1 PYROXD2 COL22A1 PPFIA3 PLCG1 GRIN2C USP20 KMT2A RARA SEC14L5 POU5F1B SCRN2 ELL2 PRSS3 COL8A2 NKX6-2 TRAPPC6A HCN4 MYLK3 KDM6B EIF4G1 PHRF1 KCNK5 DBP ARHGEF35 FURIN MN1 PRR12 COL9A3 TPRN LTB4R2 ATAD3A FRMD4A ABCA7 SFTPD AP5B1 SPTB PNKD NXN HOXD9 DACT2 NOTUM ZNF628 CABP1 ADGRA2 GLI1 NKX1-1 FCN2 DIO3 CCDC142 TUT1 GAS2L1 PYGM SRCIN1 C2orf72 SSTR4 COL19A1 NRBP2 COL4A5 KLHDC10 NELFCD HID1 COL5A2 FRMD8 ALPK2 CACNA1A TEAD2 WDR73 ZNF362 ZFYVE19 CHST14 EIF2B4 PHF1 FAM171A2 OTOL1 ARMCX6 FZD8 ELFN2 IRX2 CRACR2B RECQL4 OTUD7B KCNN1 SUGP1 BOP1 CYC1 SELENON RIMBP3C NOS3 COL6A2 PDZRN4 PLCH2 SRXN1 FCGBP RETREG2 SHROOM2 FZD2 FGF2 FBXL12 HSF5 DRC4 NOMO1 XKR7 COL4A3 GPATCH3 CA9 MESP2 FOXC1 CYSRT1 MNX1 FOXD4L5 COL12A1 NTHL1 C1QL3 SMIM23 ZNF469 ERI3 SYP CXCR5 CEP170B CSPG5 NANS LENEP GATA2 KLHL42 CT47A3 ZCCHC4 TRAF5 DDAH2 NLRP6 ASPNAT NXNL1 ARMC10 CHD3 IHH IGDCC3 RASSF1 DYRK1B MIB2 EFNB3 PABPN1L FLAD1 ELAVL3 CTAG1B FAM181B PAIP1 SLC15A4 CRIP2 ZNF536 SAFB2 MSANTD2 EPB41L4B ZNF697 RTEL1 ARRB2 TMEM107 TUBB SHROOM1 FOXG1 NUDT16L1 SPATA20 MGAT5B LGI3 PLEKHH1 SCARB1 MAP6 CCER2 C1QTNF1 ADAM15 COL6A5 FDX2 MLLT6 ARHGAP33 CHRD CCHCR1 C6orf136 RNF112 ESR1 SLC7A8 FBXO46 COL10A1 PTDSS2 AGAP2 FSIP2 GATC ILF3 PRCC UPF1 ASIC4 TUBB2B C1QTNF9B CDV3 KCNC3 NUTM2B FER1L5 RXRB SLC25A18 SPTBN4 SPHK2 MAPK3 C20orf203 HDGFL2 TRIM67 WDR6 UTS2R ALDH1B1 PLEKHA4 TIMM50 NCOR2 SLC35A2 PRKCA HIC1 VSX2 NRXN1 EXOG SP7 GPR135 ARHGAP23 TMCC2 PQBP1 RUSC2 TTLL3 CDH24 OR10C1 WWC3 IGDCC4 TLX3 TCEAL3 FASTK TRIM7 CAPN1 THEM6 LAPTM4B FLNC PSMB10 FOXI2 MUC2 SHC2 SPSB2 GMPPA CDSN COL15A1 GPR150 KIAA1549 OSBPL2 AQP12B NT5DC2 NOMO3 ZNF669 CHST5 PTF1A SPATA2L TRIR EFNA3 NOVA2 RAB11FIP3 CTAG2 KAT5 SSC5D ZBTB4 CCZ1 PDLIM2 TMEM91 LRRC75A FAM117A ZDHHC5 PIAS3 EMILIN3 C1QL1 EML2 CAPNS1 SLC5A5 CEBPA ST6GALNAC2 MYO1D ZC3H4 SYNE4 OR8B12 ELP5 CNOT12 TOP3B KAT2A LMTK3 GRK4 SLC67A1 CACNA1B TUBB8 RGS12 NRXN2 LOC728392 CILP2 GRM5 C3orf52 CARMIL2 MAML2 ATPAF1 TSPYL6 XKR5 DRD4 DNAAF8 CCDC50 TMEM64 ANKRD33B MCHR1 ZNRF3 BRSK1 KDM5C SEMA6B RNASE10 LST1 FAM43A KRT78 NTN3 ITGA7 COL7A1 ATRN FEZ2 C11orf91 CDX2 PCDH17 SP8 SLC27A3 SPEG INF2 RPUSD2 LRRC75B CITED1 RRAS TMED4 FOXD4 SLC22A17 COL2A1 FHIP1B GMPPB NANOS2 TMEM151B STRA6 DMKN EPPK1 NTRK1 GTPBP6 GDF11 BCL11B EMILIN1 CDK19 COL6A6 POMC FOXA3 PBX1 SCNN1A ZBP1 COL5A1 TIGD5 WHAMM ARL6IP4 PAQR4 TEX22 COL13A1 PTN ZNF831 TRAF3 INKA2 CNTLN SLAIN2 NFATC2IP PHLDB1 DCTN3 ABCF3 DHX34 DNLZ MICB NUTM2G LHB BOD1L1 HPS6 PPM1F KCNJ5 IL2RG BRME1 ATXN2L THSD7A CADPS2 SLC25A43 EMC7 HOMER3 ETV3L MZT2B MMRN2 SIX5 KSR1 ZNF787 DISP3 PRDM13 GIPC1 OTUD1 OR8B8 MLX NYNRIN DCAF12L2 RORC SPAG1 DNAH1 BCL9L INO80E MOGS TMC8 SMTN COL9A1 DCUN1D4 EIF4B BSN CRY2 RRP36 RAVER2 PANK1 ING1 NECAB2 FOXK1 SSH1 BAG6 C1QL2 FAM181A C11orf97 B3GAT3 SPRED3 CFAP410 C2CD2L RDH14 SYNGAP1 CKAP4 SAP30 OXER1 AMBRA1 SOWAHD SLC6A2 SCX HSPB2 LOXHD1 MXRA7 SHB MOSPD3 PIP4P1 DENND3 CA6 RIMBP3B COLEC10 LRP10 AXIN2 NOS1 UNC45A FBLIM1 KCNJ9 ZNF608 MAP3K11 DGKQ PRKD2 BCAP31 TTBK1 TCEAL5 DMAC1 MRPL53 C2CD4C MADD EPHA8 NSUN5 PCDHA2 NCSTN CSDC2 C16orf95 DDN AQP6 CCDC88B UBA7 PRPF31 PTPN18 AJM1 NSD2 SART1 MYCN CXXC4 UBE2S NEMP1 C1orf167 LSM14A FAM89A FOXD4L1 IL10RA GLDN INSM2 HAPLN2 INPP5J EXOC8 VARS2 CPEB3 GABBR2 ZSWIM8 TAOK2 SH3BP5L TIMM29 EIF3CL SP5 AKAP8 LIPE JPH3 MAPK8IP2 OLFM1 PRKX SCARF2 VARS1 CDHR2 PRSS57 DUSP8 SHANK3 ANTXR1 TCF24 GSX2 LTB ARHGEF5 SNX33 MAP3K15 BTBD2 CRNN PRSS8 MCHR2 LRRC8E IL27 JADE2 MAN2B1 NLGN2 GPM6A ALKAL2 SCARF1 DACT3 B3GNT4 SLC12A9 GDF6 ALPK3 MPND FADS3 FAM178B PLCB2 KRT71 TESK1 EIF3C GDF7 ZNF768 ALDH2 MRM1 HLA-DOB P3H3 HAPLN4 IFFO1 POU3F2 NLRP13 UQCR11 CNNM4 C19orf84 KIRREL3 ARSD BICD1 SOX12 ASB1 FGF4 COL11A1 KRT77 GTPBP3 EHMT2 ESRP2 NFE2L3 ACE TTLL5 ARMCX4 GSK3A RHBG TERF2 KAT8 ZFTRAF1 SOHLH1 MSRB2 TARBP1 ACD AIFM1 TMEM200B AIRE TMEM121B ASIC1 UBA1 VASN LMX1B SNRNP70 SOD3 SETD1B SLC23A1 IL17RC DAAM2 RAB34 NOL6 PNMA3 BRD2 TRIOBP RP1L1 BAP1 FUT4 ADGRL1 APOBR BNC1 REPS2 CENPW LZTR1 NOMO2 ALS2 PHOX2A KMT2B FBXO33 RTN2 SLC29A4 SLC45A1 RCC1 SOAT2 UPK3B NKX2-3 STAT6 ADIPOQ RBM17 GPR162 RELL2 IRGQ RING1 TRIM41 AOX1 POMGNT1 PGD HHIPL1 DNAJB12 BCAT2 GAL3ST2 GRIN2A IQSEC2 SMG6 ZNF865 AXIN1 ALAS2 HAND2 COL18A1 SCAP LRP3 SPRN LRRC3C SUGP2 FIZ1 ANAPC7 RRAGC ACAP1 NT5M PDYN MAFA CBARP PRR35 TMEM63B CBX6 DCAF15 GJD4 CNNM2 SUSD5 C1R ALDH7A1 CACNA1F SHANK1 BCL2L13 SLC12A4 COL6A1 MVP ARHGAP22 NR0B1 NPHP3 PABPN1 SPATA31G1 ASTN2 STAC3 OTOF METTL24 PYCR1 TPRG1L AMER3 KRT35 FOXK2 STMN3 TUBB2A PRXL2B SOX8 MEX3A NANOS1 INPPL1 NUTM2A MCAT TENT4B DVL2 TUBB6 CT47A6 NHLRC1 SCYL1 SPN NEUROD2 NFATC4 STK17A IRGC ZNF696 PPRC1 DCST1 EDA HEXIM1 CT47A11 NUDT9 MST1 HMX1 CBX8 BACE1 CT47A10

Column: elife06234.nxml--Gene
Caption: MLL1ReverseMLL4rpS6HOXA9MEIS1ActinHOXA1HOXC10AvenHOXA7GAPDH
Genes (7): KMT2A HOXA9 GAPDH HOXA7 HOXC10 MEIS1 HOXA1

Column: elife06234s001.xlsx-Sheet1-Unnamed_2
Caption: a high ratio M/L showing as expected that it associates with its RGG-containing substrates (**Figure 4—source data 1**)  Quantitative mass spectrometry of Aven and AvenΔRGG interacting proteins.DOI: http://dx.doi.org/10.7554/eLife.06234.009
Genes (380): H1-4 PABPC4 RPL34 LMNA EEF2 PFKFB2 HNRNPU RPL14 SLAIN2 HNRNPH2 COPA ATP5F1C PHB1 MRPS25 RPS25 DDX5 KRT18 RRBP1 EIF3I MCM5 EIF4B NONO HNRNPUL1 ABCF1 RPL8 OTUD4 SKIC2 OSGEP FRYL RPL23 HNRNPF PLEC RPL38 MYCBP PCBP1 KCTD17 ILF3 EIF3D MAPK1 WDR77 AHNAK H4C1 CLTC RPS5 HACD3 BAG2 RFC5 RPL12 COPRS CAD RRP12 ASPH HMGA1 KRT9 SRSF7 ILF2 AP2A1 RPL27 QPCTL PSMA4 RARS1 DDX27 SLC25A13 SERBP1 DHX57 TUBB BAG3 HSPA5 SEC61A1 MTHFD1L RPL22L1 EIF3E KIF2A RPL9 AGO2 RPLP2 RPL29 RPN1 YBX1 RFC3 LUC7L2 POLRMT PSMD2 MTHFD2 U2SURP NUCLEOLIN SF3A1 HADHA CCT3 RPS11 IVNS1ABP SMCHD1 RPS23 PRPF19 DHX9 ERH SYNCRIP SPTAN1 MYH9 SF3B6 HNRNPA0 NAT10 MAP4 G3BP1 JAK1 RPL10 DDX1 RPS2 SRSF3 CAVIN1 EIF3F RPS6 KHDRBS1 DHX36 BMS1 H1-0 LBR PPM1A SKIC8 RPL21 MRPL4 RPL18A ERAL1 NPM1 H1-10 SRPK1 KRT8 HNRNPA2B1 RPS29 RPS3A LRRC59 TOP1 PTCD3 HDLBP DNAJC7 RPS12 HSPH1 HNRNPR RACK1 P4HB NAP1L1 GEMIN5 RPS7 PRKDC RPL27A HNRNPH1 CSDE1 SLC25A6 ACAP2 SLIRP HSD17B10 TUBB4B PPM1B RPL17 DDX6 EIF3A STRAP MRPS27 RTCB FLNA CHERP RPS27L DAP3 SART3 RPL13 VIM LARP4 XRCC6 BUB3 ABLIM1 CAV1 TXNDC12 RFC4 RPL37A SEH1L TSLIG3A ZC3HAV1 SPTBN1 CAPRIN1 CKAP4 SNRNP200 XRCC5 LUZP1 TRIM21 FBL SLC25A1 MATR3 ARF4 KCTD5 RPS16 TSLIG3B RPL10A MRPS28 IARS1 TFAM HAT1 EIF4A1 MOGS PRMT1 RBM39 KIF11 PTBP1 RPL4 DNAJA1 MRPS34 RPL23A DDX18 DRG1 SSR4 KRT1 SPIN1 RBBP7 S100A10 TMEM33 RPS28 CKAP5 RIOK1 PABPC1 PRDX1 LARP1 STAU1 PRPF31 LGALS1 STK38L HSPA4 COPB2 HSPA8 DDX21 CFL1 RPL7A PRMT5 TUFM HSPB1 EIF4G1 PHB2 ARHGEF2 RPL35A RPS15A AIMP1 PSMD4 BCLAF1 HSPBP1 MRPS5 BCAS2 TFB1M MAGEB2 RPS24 RPL5 KRT2 FDFT1 DDX17 SART1 RPS19 EIF3M SMTN TUBB6 SGPL1 SPINDOC RPS27 ABRAXAS2 TRA2B RPL7 CNP RPS4X SLC25A12 HNRNPM SFPQ SNRNP70 EIF2S1 ATP5MK RBM10 MRPS7 HSP90AB1 ATP5F1A ALYREF DHX15 SPATS2L COPB1 MAGED2 RPL6 CDC5L DNAJA2 SLC25A5 KRT10 HNRNPA3 RPL18 CMSS1 DHX30 HNRNPL SKIC3 FUS RPL36 TCP1 MRPS9 XRN2 MRPL43 HSPA9 DTX3L KCTD2 CTPS1 MRPS22 RPL19 VCP DDX47 LRPPRC RPS18 SF3B1 SRSF6 RPL3 RPL15 MRPS23 SNRPD2 EIF3B HSPA1A EPRS1 EPHA2 MYL6 RTRAF RPL31 AVEN SLC25A3 BRCC3 QPRT RPS14 PFKFB3 HP1BP3 RPL11 SF3B2 FHL2 RPS20 RPS9 SNRPD3 RPS3 MED15 MAT2A DCTN2 MED14 HNRNPK RPL35 RPS13 EIF2S2 SRSF1 KIF2C STK38 RPL28 GRSF1 FLNC MRPS26 DPM1 RPL13A RPL32 RPS8 BABAM2 TRIM25 RFC2 PGAM5 SF3A3 SNRPD1 SRPRB RPL24 IPO8 DNAJC9 MRPS14 DNAJA3 C1QBP SF3B3 CCAR2 PTS CLNS1A EIF3L THRAP3 EEF1D FXR1 RPL30 GEMIN4 CDK4 EXOSC4 FOCAD HNRNPD TRMT10C
